Source: Rummagene, which extracts columns of genes from supplementary tables. Genes are given as human symbols even where the study used another organism, and not in the table's order.

Genes (8): DSEL, CHST12, CHST13, CHST3, UST, CHST7, DSE, CHST11
Column: Table_2.DOCX-0-Table_2_Human_Chondroitin_Sulfotransferases_1
Caption: GlcA and GalNAc is catalyzed by various sulfotransferases as shown in Figure 3 and **Supplementary Table S2**  Human Chondroitin Sulfotransferases  Click here for additional data file

Paper: PMC7419623
